Paper: PMC5495879
Gene lists read by software from the paper's tables and supplementary files (Rummagene). Names were converted to human gene symbols, whatever the organism studied; row order is not kept.

Column: v1.xml-Table_1-Candidate_gene_name
Genes (55): ADCY1, AKAP6, AKTIP, ATP2B2, CACNA1D, CALN1, CATSPER2, CDK5R1, CHRM3, CHRNA2, CLK2, CLTA, CREB1, CSNK2B, DLG2, DLG4, GABBR1, GABBR2, GABRA2, GNB2, GNG7, GPSM3, GRID1, HTR1A, ITPR3, ITPRIP, KCNG2, KCNJ3, KCNN3, NBEA, NKAIN1, NOS1, NUCB2, OPCML, OPRD1, PDE4B, PDE9A, PHACTR3, PPP1CC, PPP1R10, PPP1R3B, PPP2R2A, PPP2R2B, PPP2R3C, PPP2R5B, PRKCB, PRKD3, PRKG1, RGS7BP, SCGN, SLC44A4, SPHKAP, SYNGAP1, TRPC4, TRPM6
